Paper: PMC8581395
Source: Rummagene, which extracts columns of genes from supplementary tables. Genes are given as human symbols even where the study used another organism, and not in the table's order.

Column: fimmu-12-741140.nxml--Unnamed_3
Caption: used for in silico determination of the interactions of genetic variants with microRNA ( **Table 7**)  In silico prediction of functional role of analyzed genetic variantseQTLRREB1TERF1–ELF4ZSCAN26HNF4AEWSR1RREB1
Genes (5): ZSCAN26 EWSR1 HNF4A ELF4 RREB1
